Paper: PMC9716848
Source: Rummagene, which extracts columns of genes from supplementary tables. Genes are given as human symbols even where the study used another organism, and not in the table's order.

Column: bmjopen-2022-067127supp001.pdf-4-Notation
Genes (6): C4A, C3, C5, C7, C6, C2
